Paper: PMC5696154
Source: Rummagene, which extracts columns of genes from supplementary tables. Genes are given as human symbols even where the study used another organism, and not in the table's order.

Column: oncotarget-08-91950-s002.xlsx-Sheet1-Supplementary_Table_1_Somatic_mutations_identified_by_whole_exome_sequencing_of_Beckwith-Wiedemann_syndrome_patient
Caption: a total of 15 somatic mutations (12 point mutations and three indels) were called (**Supplementary Table 1**)
Genes (14): CTNNB1, DLGAP4, HCLS1, MUC4, MUC6, OR10S1, OVGP1, PRSS1, SCN2A, SLC9A5, SUGP2, TNRC6A, ZNF606, ZNF99

Column: oncotarget-08-91950-s004.xlsx-Sheet1-Supplementary_Table_3_Germline_variants_of_the_patient_catalogued_in_the_COSMIC_cancer_Gene_Census
Caption: catalogued in the COSMIC cancer Gene Census as known germline mutations predisposing to cancers (**Supplementary Table 3**)
Genes (24): APC, ARID1B, BCL10, BCL9, BLM, BRD3, CHEK2, EBF1, HERPUD1, KAT6B, KMT2D, MAP3K13, MED12, MITF, MLLT10, MSH6, NOTCH1, PALB2, PLCG1, PTPRC, SRGAP3, STIL, TET1, TTL
